Paper: PMC2605657
Gene lists read by software from the paper's tables and supplementary files (Rummagene). Names were converted to human gene symbols, whatever the organism studied; row order is not kept.

Column: v1.xml-Table_1-Growth_Factor
Genes (6): FGF10, FGF18, FGF2, FGF7, IL2, VEGFA
